Source: Rummagene, which extracts columns of genes from supplementary tables. Genes are given as human symbols even where the study used another organism, and not in the table's order.

Genes (1850): AAAS, AACS, AADAT, AANAT, AAR2, AASS, AATF, ABCA12, ABCB8, ABCC1, ABCC4, ABCC8, ABCD4, ABCE1, ABCF1, ABCF3, ABCG2, ABT1, ACAA1, ACAD8, ACADSB, ACAP2, ACAP3, ACAT1, ACBD5, ACCS, ACE2, ACER3, ACLY, ACMSD, ACO1, ACO2, ACOT11, ACOT8, ACOT9, ACSF3, ACSL1, ACSL5, ACSL6, ACSS1, ACTB, ACTL6A, ACTR2, ACTR3, ACY1, ADA2, ADAM28, ADAT2, ADAT3, ADCK1, ADCY2, ADCY3, ADCY5, ADCY8, ADH5, ADIPOR1, ADRM1, ADSL, AFG1L, AGO1, AGO2, AGO3, AGO4, AHI1, AICDA, AIFM1, AIFM3, AKR7A2, AKT1, AKT3, ALAD, ALDH18A1, ALDH7A1, ALDH8A1, ALG1, ALG10, ALG11, ALG2, ALG3, ALG5, ALG6, ALG8, ALG9, ALYREF, AMD1, AMDHD1, AMMECR1, ANAPC4, ANAPC7, ANKRD13C, ANKRD29, ANKRD44, ANO1, ANO3, ANXA6, AP1B1, AP3B2, AP3M1, AP3M2, AP4B1, APH1B, APIP, APRT, AQR, ARFGAP1, ARFGAP2, ARFIP2, ARG1, ARHGAP15, ARHGAP25, ARHGAP6, ARHGEF4, ARHGEF7, ARL1, ARL3, ARMC8, ARPC1A, ARV1, ASCC3, ASH1L, ASH2L, ASMTL, ASNS, ASNSD1, ASS1, ATAD2B, ATE1, ATG16L1, ATG3, ATG4C, ATG5, ATM, ATP13A3, ATP1A1, ATP23, ATP2C1, ATP5F1A, ATP5PF, ATP6V0C, ATP6V1B1, ATP6V1D, ATP6V1E2, ATP6V1G2, ATP6V1H, ATP8A1, ATPAF2, ATR, ATXN10, ATXN2, AUH, AURKB, B9D1, B9D2, BAD, BBS9, BCAT1, BCKDHB, BCKDK, BCS1L, BDP1, BECN1, BLOC1S1, BLVRB, BMS1, BOP1, BRCA2, BRF1, BRIP1, BSCL2, BST1, BTAF1, BUB3, BUD23, BYSL, C2CD5, CABLES1, CACNA1C, CAD, CALML5, CAMK1G, CAND1, CANX, CAP1, CAPSL, CAPZA2, CAPZB, CARM1, CARS1, CATSPERG, CBR1, CBS, CC2D2A, CCDC174, CCDC25, CCDC38, CCDC39, CCDC40, CCDC6, CCDC63, CCDC77, CCL14, CCNQ, CCNY, CCR4, CCT2, CCT3, CCT4, CCT5, CCT6A, CCT7, CCT8, CCZ1, CD2AP, CD302, CDA, CDC123, CDC14B, CDC20, CDC25B, CDC27, CDC37, CDC42, CDC42BPB, CDC5L, CDC6, CDC73, CDH1, CDIPT, CDK10, CDK11B, CDK2, CDK5, CDK9, CDO1, CEBPZ, CEP104, CEP135, CEP164, CEP43, CEP78, CETN3, CFAP184, CFAP251, CFAP43, CFAP44, CFAP45, CFAP52, CFAP57, CFAP58, CFAP65, CFAP70, CFAP91, CFL2, CGA, CHAC2, CHAF1B, CHCHD4, CHD2, CHD7, CHD8, CHEK1, CHEK2, CHID1, CHL1, CHM, CHMP1A, CHMP1B, CHMP2A, CHMP2B, CHMP5, CIAO1, CIAO2B, CILK1, CIRSR, CKAP5, CKS1B, CLCF1, CLEC14A, CLPB, CLPTM1, CLTC, CLXN, CMSS1, CNDP2, CNOT2, CNOT4, COG3, COG4, COG5, COG6, COG8, COPA, COPB2, COPE, COPS2, COPS3, COPS4, COPS5, COPZ1, COQ2, COQ3, COQ4, COQ6, COQ8B, CORO2B, CORO7, COX10, COX18, CPA1, CPA2, CPAP, CPB2, CPNE1, CPNE2, CPNE3, CPNE6, CPNE9, CPSF1, CPSF2, CPSF3, CPVL, CRAT, CRCP, CRLS1, CSE1L, CTDNEP1, CTDP1, CTDSP1, CTH, CTSV, CTTN, CTU1, CTU2, CUL1, CUL2, CUL3, CWC22, CWC25, CWC27, CWF19L1, CYB5D1, CYB5R4, CYC1, CYFIP1, CYFIP2, CYP19A1, CYP51A1, CYRIA, CYTH1, DAAM2, DAD1, DAGLB, DAP3, DARS1, DBNL, DBR1, DBT, DCAF12, DCAF6, DCAF7, DCLK3, DCLRE1A, DCLRE1C, DCP2, DCTN2, DCTN6, DDB1, DDHD1, DDI1, DDOST, DDX19B, DDX23, DDX24, DDX27, DDX28, DDX47, DDX52, DDX54, DDX55, DENND11, DENND2B, DENND3, DENND4C, DENND6A, DGAT2, DHCR7, DHODH, DHPS, DHRS9, DHTKD1, DHX15, DHX16, DHX34, DHX36, DHX37, DHX38, DHX8, DIAPH3, DICER1, DIDO1, DIS3, DIS3L2, DKC1, DLAT, DLST, DMAP1, DMC1, DNA2, DNAAF1, DNAAF10, DNAAF11, DNAAF4, DNAAF5, DNAH1, DNAH10, DNAH17, DNAH2, DNAH3, DNAH5, DNAH8, DNAH9, DNAI1, DNAI3, DNAI4, DNAI7, DNAJB13, DNAJB14, DNAJC11, DNAJC2, DNAJC21, DNAJC3, DNAJC7, DNAL1, DNAL4, DNALI1, DNMBP, DNPEP, DOCK3, DOHH, DOLK, DOT1L, DPEP1, DPH7, DPM1, DPP10, DR1, DRAP1, DRC1, DRC2, DRC3, DRC4, DRC7, DRG1, DRG2, DSG2, DTD1, DTWD1, DUS1L, DUS2, DUS3L, DUSP12, DXO, DYNC2H1, DYNC2LI1, DYNLRB2, DYNLT1, DYNLT5, DYRK1A, DYRK3, DZIP1, EARS2, EBNA1BP2, EBP, ECD, ECH1, ECHS1, ECT2, EDEM2, EDF1, EEF1A1, EEF1AKMT2, EEF1D, EEF1G, EFHC1, EFHC2, EFTUD2, EHD1, EHD4, EI24, EIF1, EIF2B1, EIF2B2, EIF2S3, EIF3A, EIF3C, EIF3E, EIF3F, EIF3G, EIF3K, EIF3M, EIF4A3, EIF4G3, EIF6, ELAC1, ELAC2, ELMOD1, ELMOD2, ELP1, ELP2, ELP3, ELP4, ELP6, EMC2, EMC3, EMG1, EMID1, ENDOV, ENGASE, ENKUR, ENOPH1, ENTPD4, EPRS1, EPS15, ERBB2, ERCC1, ERCC4, ERCC8, ERG28, ERGIC3, ERN1, ESD, ESF1, ESS2, ETF1, ETFA, ETNK2, EXO1, EXOC3, EXOC5, EXOC7, EXOC8, EXOSC1, EXOSC10, EXOSC3, EXOSC4, EXOSC7, EXOSC9, EYA1, F9, FA2H, FAAH, FAF2, FAH, FAHD1, FAM135A, FAN1, FANCD2, FANCI, FARS2, FARSA, FBL, FBP1, FBXL15, FBXL7, FBXW7, FCF1, FDFT1, FDXR, FECH, FEN1, FGD6, FHL2, FIBP, FIG4, FIS1, FITM2, FLAD1, FLII, FMN1, FNBP1, FNTA, FNTB, FOXG1, FOXJ2, FPGS, FPR1, FRMD8, FTSJ1, FUCA1, FUOM, FYRD1, G6PD, GAK, GALM, GAPDH, GAR1, GART, GAS7, GATB, GBF1, GCDH, GCLC, GCN1, GCNA, GDA, GDE1, GDI1, GEMIN7, GET1, GET3, GFM2, GID4, GK, GLDC, GLO1, GLRX3, GLUD1, GMFB, GMPPA, GNAO1, GNL2, GNL3, GNPNAT1, GOLT1B, GORASP2, GPAA1, GPANK1, GPATCH11, GPATCH4, GPD1, GPHA2, GPHRB, GPLD1, GPN1, GPN2, GPS1, GRWD1, GSR, GSS, GSTK1, GSTP1, GTF2A2, GTF2H1, GTF2H3, GTF2H4, GTF3C3, GTF3C5, GTPBP2, GTPBP4, GTPBP8, GUF1, GYG1, H3C8, HAAO, HACD2, HADH, HAL, HAS1, HAS2, HASPIN, HAT1, HBS1L, HCCS, HDAC1, HDAC3, HDDC3, HEATR1, HECTD2, HEMK2, HENMT1, HFM1, HGD, HHATL, HIBADH, HID1, HINT2, HIPK3, HIRA, HK2, HLA-C, HLTF, HMGB1, HMGCR, HMGCS1, HORMAD2, HPD, HPRT1, HSCB, HSD17B7, HSDL2, HSF1, HSP90AB1, HSP90B1, HSPA12A, HSPA1A, HSPA4, HSPBP1, HSPD1, HTATIP2, HTN3, HTRA2, HUS1, HYDIN, HYOU1, IARS1, IBA57, IBTK, IDH1, IDH2, IDI1, IFT122, IFT140, IFT172, IFT38, IFT46, IFT52, IFT54, IFT57, IFT70A, IFT74, IFT81, IFT88, IGF2BP3, IGHMBP2, IGSF10, IMP4, IMPDH1, ING3, ING5, INO80, INPP5E, INPP5F, INTS11, INVS, IPO13, IPO5, IQSEC3, IQUB, ISOC1, IST1, ISY1, ISYNA1, ITPA, ITPK1, ITPR1, IWS1, JADE2, JADE3, JMJD8, KARS1, KAT2A, KAT6A, KATNA1, KATNAL2, KCNJ4, KCNT1, KDELR1, KDM7A, KIF12, KIF13B, KIF15, KIF1B, KIF22, KIF24, KIF3A, KIF3B, KIF6, KIFAP3, KIN, KMO, KMT5B, KRI1, KRIT1, KYNU, LARGE1, LARP1, LARS1, LASP1, LBR, LCMT1, LEO1, LEPROT, LGALS1, LIG1, LIG4, LIPT2, LMAN1, LMBRD2, LPCAT3, LPIN1, LPXN, LRGUK, LRRC28, LRRC31, LRRC40, LRRC45, LRRC71, LRRK1, LSM1, LSM5, LTA4H, LTN1, LYAR, LYPLA1, LZTR1, MAF1, MAN2B1, MAP2K1, MAPKBP1, MARCHF6, MARK3, MCCC1, MCCC2, MCEE, MCHR1, MCM10, MCM2, MCM3, MCM3AP, MCM4, MCM5, MCM6, MCM7, MCM8, MCTS1, MCU, MDC1, MDH1, MDN1, MEAK7, MED31, MED6, MEF2D, MEMO1, METAP1, METAP1D, METAP2, METTL1, METTL16, METTL17, METTL18, METTL2B, METTL6, MFAP1, MFSD11, MFSD8, MGAM, MGLL, MGST3, MINDY1, MIOS, MIS18A, MKI67, MKLN1, MLH1, MLH3, MLKL, MLST8, MMAA, MMAB, MMS19, MMUT, MNAT1, MOB1B, MOCOS, MOCS1, MOCS2, MOGS, MOK, MON1B, MPC2, MPEG1, MRE11, MRPL17, MRPL2, MRPL23, MRPL3, MRPL39, MRPL4, MRPL47, MRPL51, MRPS5, MRPS9, MRTO4, MSH2, MSH4, MSH5, MSH6, MSMO1, MSS51, MTFMT, MTG2, MTHFS, MTMR2, MTO1, MTOR, MTR, MTREX, MUS81, MVD, MVK, MVP, MYO10, MYO15A, MYO1A, MYO1B, MYO1E, MYO7B, MYSM1, NAA15, NAA16, NAA20, NAA25, NAA30, NAA35, NAA38, NACAD, NADSYN1, NAE1, NAGA, NAGLU, NAGS, NAMPT, NAPG, NARF, NARS1, NAT9, NAXD, NCAPG, NCBP1, NCBP2, NCKAP1, NCKAP1L, NCSTN, NDC80, NDOR1, NDST1, NDUFA12, NDUFA2, NDUFA5, NDUFAB1, NDUFAF1, NDUFAF6, NDUFS2, NDUFS3, NDUFS7, NDUFV1, NECAP2, NEK7, NEK8, NEO1, NFS1, NFX1, NFYC, NGLY1, NHP2, NIF3L1, NIP7, NIPBL, NIT2, NLRC3, NLRC5, NLRP12, NME1, NME2, NME9, NMRK1, NMT1, NNT, NOA1, NOB1, NOC3L, NOC4L, NOL10, NOL6, NOL9, NOP10, NOP14, NOP2, NOP53, NOP56, NOP58, NOP9, NOTUM, NOX3, NOX4, NOXA1, NPC2, NPEPL1, NPHP1, NPHP4, NPLOC4, NPR2, NPR3, NPRL2, NPRL3, NR1I3, NR1I4, NR2C2AP, NR3C2, NRG1, NRK, NSA2, NSDHL, NSF, NSUN2, NSUN3, NSUN6, NTHL1, NUBP1, NUBPL, NUDT10, NUDT21, NUDT5, NUF2, NUP133, NUP155, NUP85, NUTF2, NXF1, NXT2, ODAD1, ODAD2, ODAD3, ODAD4, ODC1, OFD1, OGDH, OGFOD1, OGG1, OPA1, OPA3, OPLAH, ORC1, ORC2, ORC3, ORC4, ORC5, OSBPL8, OSGEP, OSTF1, OTUD3, OTUD6B, OVCA2, OXA1L, OXR1, PA2G4, PABPC1, PACRG, PAF1, PAH, PAICS, PAK1, PAN2, PAN3, PAQR3, PARL, PARP1, PARVA, PASK, PBRM1, PC, PCCA, PCCB, PCID2, PCK1, PCM1, PCNA, PCSK7, PCYT2, PDCD11, PDCD2L, PDCD5, PDCD6, PDCL3, PDE1B, PDE7A, PDE9A, PDIA5, PDP1, PDPK1, PDSS1, PEF1, PELO, PEMT, PEPD, PES1, PEX1, PEX10, PEX13, PEX16, PEX2, PEX3, PEX5, PEX6, PEX7, PFDN2, PFDN4, PFDN6, PFKM, PGAP3, PGD, PGGT1B, PGK1, PGM2, PGS1, PHB1, PHF3, PHF5A, PHKA1, PHOSPHO1, PHYHD1, PI4K2B, PI4KA, PIF1, PIGA, PIGC, PIGM, PIGN, PIGQ, PIGS, PIGW, PIK3C2A, PIK3C3, PIK3CG, PIK3R4, PIKFYVE, PIM1, PIN4, PINX1, PIP5KL1, PIR, PITPNB, PITRM1, PKHD1L1, PKMYT1, PLAA, PLB1, PLCD1, PLD2, PLEKHG1, PLEKHH2, PLK4, PLPP4, PLRG1, PMPCA, PMS2, PNKP, PNP, POC1A, POGLUT2, POLA2, POLD1, POLD2, POLE2, POLH, POLR1C, POLR1D, POLR1E, POLR1F, POLR2A, POLR2B, POLR2C, POLR2D, POLR2E, POLR2G, POLR2I, POLR2J, POLR2L, POLR3B, POLR3K, POMGNT2, POMP, POMT1, POP1, POP4, POR, POT1, PPAN, PPCDC, PPIA, PPIB, PPIF, PPIG, PPIL4, PPM1E, PPM1F, PPM1K, PPME1, PPP2CA, PPP2R3B, PPP2R3C, PPP3CA, PPP4C, PPP4R3B, PPP4R4, PPP5C, PPP6C, PPP6R2, PREB, PRELID1, PREP, PREX2, PRIM1, PRIM2, PRKX, PRMT5, PRODH, PRPF18, PRPF19, PRPF3, PRPF31, PRPF8, PRXL2A, PRXL2B, PSAT1, PSD, PSMA7, PSMB2, PSMB3, PSMB8, PSMC1, PSMC2, PSMC3, PSMC5, PSMD1, PSMD11, PSMD12, PSMD3, PSMD6, PSMD7, PSTPIP1, PTCH2, PTDSS2, PTEN, PTGR3, PTP4A1, PTPA, PTRH1, PUF60, PUM2, PUM3, PUS1, PUS3, PWP2, PXMP4, PXN, PYCR1, PYDC1, QDPR, QPCT, QPRT, QTRT1, QTRT2, RAB17, RAB1A, RAB23, RAB2A, RAB3GAP1, RAB3GAP2, RAB4A, RAB4B, RAB6A, RAC1, RAD1, RAD18, RAD21, RAD50, RAD51, RAD51B, RAD51C, RAD52, RAD54B, RAE1, RALA, RALGAPA1, RANBP2, RANBP9, RANGRF, RAP1GAP2, RAP1GDS1, RAP2B, RAPGEF1, RARS2, RASA1, RASAL1, RASAL2, RASGEF1B, RB1, RBBP5, RBM19, RBM28, RBM34, RBM39, RBM5, RCC2, REEP1, REEP4, REEP5, RELCH, REN, REV3L, REXO2, REXO4, RFC2, RFC3, RFK, RFT1, RFX2, RFX3, RGS11, RGS9, RHBDF1, RIOK1, RIPK2, RMND5A, RNASE1, RNASEH2A, RNF10, RNF13, RNF167, RNF181, RNF20, RNH1, RPAP3, RPF2, RPH3AL, RPIA, RPL10, RPL10L, RPL11, RPL12, RPL13, RPL15, RPL17, RPL18, RPL23, RPL24, RPL26, RPL27, RPL27A, RPL28, RPL3, RPL30, RPL31, RPL32, RPL34, RPL35, RPL35A, RPL36A, RPL4, RPL5, RPL7, RPL7A, RPL8, RPL9, RPLP0, RPLP1, RPN1, RPN2, RPP40, RPS10, RPS11, RPS12, RPS13, RPS14, RPS15, RPS16, RPS17, RPS18, RPS19, RPS2, RPS20, RPS23, RPS24, RPS25, RPS26, RPS27A, RPS3, RPS4X, RPS5, RPS6, RPS6KA4, RPS7, RPS8, RPS9, RRAGC, RRAGD, RRAS, RRM1, RRM2, RRP15, RRP36, RRP8, RRP9, RRS1, RSAD1, RSL24D1, RSPH3, RSPH4A, RSPH9, RSPRY1, RTF1, RTTN, RUMY1, RUVBL1, RUVBL2, RWDD1, SAC3D1, SACM1L, SAGE1, SAMHD1, SAP18, SARAF, SART3, SASS6, SAXO6, SBDS, SCAI, SCFD1, SCLT1, SCO1, SCYL1, SDAD1, SDF2L1, SDHAF3, SDHC, SEC11C, SEC13, SEC16B, SEC24B, SEC24C, SEC61A1, SEC62, SEC63, SEH1L, SENP1, SEPTIN7, SERHL2, SESN1, SETD3, SETD4, SETD9, SF3A1, SF3A3, SF3B2, SF3B3, SFT2D3, SFTPA2, SGMS1, SGPL1, SH2D3A, SHANK2, SHMT2, SHQ1, SIAE, SIN3B, SIRT1, SIRT2, SKIC3, SKP1, SLA, SLA2, SLBP, SLC11A1, SLC13A4, SLC19A2, SLC1A2, SLC20A2, SLC25A11, SLC25A20, SLC25A26, SLC25A28, SLC25A39, SLC25A44, SLC25A47, SLC29A3, SLC30A9, SLC35A2, SLC35A3, SLC35B4, SLC35C1, SLC35G1, SLC38A11, SLC39A7, SLC44A2, SLC44A4, SLC4A1AP, SLC50A1, SLC61A1, SLC66A1, SLC7A4, SLC9B2, SLC9D1, SLK, SLMAP, SLU7, SLX1A, SMARCAD1, SMARCB1, SMARCD3, SMC1A, SMC2, SMC3, SMC5, SMC6, SMYD3, SNAP25, SNAPC3, SNAPC4, SNF8, SNIP1, SNRNP200, SNRNP70, SNRPB2, SNRPD2, SNRPD3, SNU13, SNX1, SNX3, SNX33, SNX4, SNX9, SOAT1, SOD1, SOD2, SOFU1, SOS2, SPAG16, SPAG6, SPATA17, SPATA20, SPATA4, SPC25, SPCS1, SPCS3, SPEF1, SPEF2, SPPL3, SPR, SPTBN5, SPTLC1, SPTLC3, SQOR, SRL, SRP68, SRP72, SRPRB, SRRD, SSB, SSU72, SSX2IP, STIP1, STK11, STK16, STK24, STK25, STK3, STK36, STOML2, STX12, STX1A, STX5, STX6, STXBP2, STXBP3, STXBP5, SUB1, SUCLA2, SUCLG2, SUN1, SUN3, SUOX, SUPT16H, SUPT20H, SUPT5H, SUPT6H, SUPV3L1, SURF1, SWT1, SYF2, SYS1, SYVN1, SZT2, TACC3, TADA3, TAF10, TAF11, TAF12, TAF13, TAF5, TAF9B, TAGLN3, TAL1, TAMM41, TAP1, TARBP1, TASP1, TAT, TATDN1, TATDN3, TBC1D10A, TBC1D14, TBC1D22A, TBC1D24, TBC1D31, TBC1D9, TBCB, TBCC, TBCD, TBCE, TBL3, TBPL2, TCF25, TCP11, TCP11L2, TCTN1, TDP1, TENT2, TERT, TEX11, TEX9, TFG, TGFBRAP1, THADA, THNSL1, THOC2, TIMM17A, TIMM22, TIMM23, TIMM44, TIMM50, TIMM9, TIPIN, TLN1, TLNRD1, TM9SF2, TM9SF3, TMCO4, TMED4, TMEM120B, TMEM17, TMEM184C, TMEM209, TMEM231, TMEM234, TMEM41A, TMEM50A, TMEM62, TMEM67, TMEM94, TMF1, TMX3, TNPO1, TOGARAM1, TOM1L2, TOMM40, TOP1, TOP2B, TOP3A, TOPBP1, TOPORS, TP53I3, TPCN1, TPI1, TPK1, TPP1, TPP2, TPSAB1, TPX2, TRAF3IP2, TRAF7, TRAP1, TRAPPC1, TRAPPC2, TRAPPC2L, TRAPPC3, TRAPPC5, TRAPPC8, TREH, TRIAP1, TRIP13, TRMT10A, TRMT2A, TRMT44, TRMT6, TRMT61A, TRMU, TRNT1, TRPC4, TRPC5, TSC2, TSEN2, TSFM, TSG101, TSPO2, TSSK4, TTBK2, TTC21B, TTC39B, TTC6, TTK, TTLL6, TUB, TUBA3D, TUBD1, TUBE1, TUBG1, TUFM, TVP23A, TWF1, TXNDC17, TXNL4A, TXNRD3, TYR, TYW1, UAP1, UBA2, UBA6, UBC, UBE2D2, UBE2E1, UBE2G2, UBE2I, UBE2J1, UBE2K, UBE2N, UBE2W, UBL5, UBTD2, UCKL1, UFD1, UGP2, ULK1, ULK2, UNC50, UNG, UPF3A, UPRT, UQCC1, UQCRB, UQCRC1, UQCRC2, URM1, UROC1, UROD, USO1, USP12, USP36, USP37, USP47, USP51, UTP11, UTP15, UTP18, UTP20, UTP23, UTP25, UTP4, UTP6, UVSSA, UXS1, VAMP7, VARS1, VASH2, VCL, VMA21, VMP1, VPS11, VPS16, VPS18, VPS25, VPS28, VPS29, VPS35, VPS36, VPS39, VPS41, VPS45, VPS51, VPS52, VPS53, VPS54, VSX2, VWA5A, WAC, WARS2, WASF3, WASL, WDR13, WDR18, WDR19, WDR24, WDR26, WDR31, WDR33, WDR35, WDR36, WDR38, WDR4, WDR43, WDR44, WDR45B, WDR46, WDR5, WDR55, WDR59, WDR6, WDR82, WDR83, WIPI1, WNK3, WNK4, WRAP53, WRAP73, XAB2, XPO1, XPO4, XPO6, XRCC5, XRCC6, XRN1, XYLB, YARS1, YBX1, YEATS2, YEATS4, YIPF2, YJU2B, YKT6, YOD1, YPEL2, YTHDC2, ZDHHC11, ZDHHC14, ZDHHC15, ZDHHC17, ZDHHC20, ZDHHC4, ZFAND2B, ZFPL1, ZMYND10, ZNF277, ZNF593, ZNG1A, ZPR1, ZUP1, ZW10, ZWILCH, ZZZ3
Column: 42003_2018_235_MOESM3_ESM.xlsx-Table_S1-Unnamed_4
Caption: generate the aphelid transcriptome and because P. tribonemae has a complex life cycle (Fig. **1**)  Supplementary Data 1

Paper: PMC6299283
